Paper: PMC12648866
Source: Rummagene, which extracts columns of genes from supplementary tables. Genes are given as human symbols even where the study used another organism, and not in the table's order.

Column: 12920_2025_Article_2255.nxml-Table_2-Gene
Genes (19): BCOR CRYAA CRYBA1 CRYBA4 CRYBB1 CRYBB2 CRYGC CRYGD CRYGS EPHA2 GCNT2 GJA3 GJA8 MAF MIP NHS OCRL PAX6 PITX3
